Paper: PMC11537794
Gene lists read by software from the paper's tables and supplementary files (Rummagene). Names were converted to human gene symbols, whatever the organism studied; row order is not kept.

Column: jat-31-1496.nxml-Table_1-FGF_sub_family
Genes (13): FGF17, FGF16, FGF13, FGF10, FGF22, FGF18, FGF5, FGF23, FGF12, FGF20, FGF21, FGF14, FGF6
